Paper: PMC10940018 (part 4 of 8)
Gene lists read by software from the paper's tables and supplementary files (Rummagene). Names were converted to human gene symbols, whatever the organism studied; row order is not kept.

Column: mmc2.xlsx-Table_S5-Unnamed_30
Genes (574): ABCD3 ABHD6 ACADSB ACOXL ACTA2 ACTR1B ACVR1 ADAD2 ADAMTS1 ADAMTS14 ADAT3 ADM ADPRHL1 ADRB3 AIDA AIF1L AKAP5 AKR1C2 ALDH1A1 ALDH3B1 ALDH9A1 ALK AMELY AMN1 ANAPC16 ANKRD30BL ANKRD33B ANO3 ANP32B ANXA11 AP5B1 APC APMAP APOBEC3D APOLD1 ARC ARHGAP27 ARHGAP29 ARHGAP36 ARHGEF18 ARHGEF37 ARPC5L ASCL1 ASNSD1 ASPHD1 ATF3 ATF4 ATP13A5 ATP2A2 ATP2B1 ATP5IF1 ATP5MGL AUTS2 B3GAT2 BBOF1 BBS12 BCL10 BLOC1S1 BMPR1B BNC1 BNIP3 BSND BTG3 C1orf115 C6 C6orf120 CA12 CACNA1G CACNB3 CALB1 CALCB CALD1 CAMTA1 CAPS CAST CAVIN1 CBL CBY1 CCBE1 CCER1 CCL2 CCN2 CCNB2 CCT5 CD180 CD24 CD9 CDC27 CDC42EP4 CDIP1 CDKN1A CDKN1C CDO1 CDR2 CELF4 CEP55 CFAP157 CFAP221 CGNL1 CH25H CHRDL1 CHRNA6 CHST5 CIMAP1B CIMIP2C CKS2 CLCN3 CLCN4 CLDN22 CLEC2B CLEC7A CNKSR2 CNTLN CNTNAP1 COCH COL27A1 COL3A1 COL4A6 COL9A3 COX7A1 CPEB4 CRACR2B CREBRF CRTAC1 CSRNP3 CSTF2T CTAG2 CTSH CUL4B CXCL1 CXCL10 CYBRD1 CYP39A1 DCN DDIT3 DDIT4 DDX19A DEFA3 DEFB1 DESI2 DHX40 DIRAS3 DNAAF1 DNAJB1 DNAJB2 DNAJB9 DNAL4 DOK4 DPY19L3 DTX4 DUSP1 DUT DYNLT2B ECRG4 EDN1 EFEMP1 EFHD2 EGR1 EGR3 EI24 EIF1AX EIF1AY EIF4EBP2 EMP1 ENTPD3 EPB41L1 EPB41L4A EPHX4 EPM2AIP1 EPS15 ERICH3 ERICH4 ETS1 ETV7 F3 F7 FA2H FAM20B FAM221A FAM32A FAM8A1 FBXO2 FCMR FGF14 FGF4 FHL5 FNBP1 FOS FOXB1 FPR1 FRMD6 FRYL FRZB FXYD1 FZD7 GAB2 GABARAPL1 GABRG2 GADD45A GADD45B GALNT15 GALNT2 GAS2 GASK1B GCNT2 GGCX GJB2 GJD3 GKAP1 GLDN GMNN GNA15 GNAI1 GOLPH3L GOLT1B GPAA1 GPR35 GPX3 GSTCD GSTT1 H2AC12 H2AC18 H2AC19 H4C7 HAMP HAPLN2 HAPLN3 HBG2 HDAC9 HECTD1 HMGB2 HNMT HNRNPH1 HNRNPUL1 HPD HRCT1 HSD3B1 HSPB8 HTATSF1 HTD2 HTR2A ICMT ID4 IER2 IFNAR2 IGFBP5 IKZF5 IL17D IL6 IMPA1 INO80D INPP5A INSIG1 INSIG2 IP6K3 IQCJ-SCHIP1 IRAG1 ITGB5 JAK1 JAM3 KANK1 KBTBD11 KCNAB1 KCNAB2 KCTD1 KCTD16 KIDINS220 KIF21A KIF5A KIF9 KIR2DS4 KLF16 KMT2E KPNA5 LEPR LEPROT LIFR LIG3 LIN52 LLGL1 LMF1 LMTK2 LOC100996750 LOC102723655 LPL LPP LRRTM2 LTF LYPLA1 LYRM7 MAB21L2 MACROD2 MAF MAFF MAGEF1 MAL MAMDC2 MAN1C1 MAP3K12 MAP3K20 MARCHF6 MARCKS MCM6 MED13 METTL22 MFAP3 MGP MIEF1 MOBP MOG MRC1 MRPS31 MRTFB MSH6 MSI2 MTFP1 MTHFD2 MUC17 MYBPHL MYEF2 MYH13 MYL6B MYL9 MYLK2 MYMX MYO3B NAIF1 NAV3 NBPF12 NCOA4 NCOA7 NDST1 NEBL NEMP2 NEO1 NEUROG1 NEXMIF NFE2L1 NFIA NFIL3 NINJ2 NKX1-1 NKX3-1 NOP56 NOTCH2 NPAS4 NR2E1 NRARP NTS NUDCD2 NUDT22 ODC1 OGN OLIG2 OR2H1 OR7A10 OSBPL1A OXT P2RY12 PABPC3 PABPC4 PACSIN1 PALLD PARPBP PARVA PBX1 PCDH9 PCDHA13 PCSK1 PDE10A PDE7A PDIA4 PDLIM2 PDS5B PELI1 PFDN2 PFKP PGAP1 PGBD4 PGM1 PGM2L1 PHACTR1 PHOSPHO2 PIGH PLEKHO1 PLN PLSCR4 PNMA8A PPARA PPCDC PPP1R15A PPP2R2D PRB4 PRDX2 PRDX6 PRKAB1 PRKCB PSMA7 PSPH PTPRU PYCARD RAB30 RABGEF1 RAD17 RAD23B RALGAPA1 RALYL RAN RAP2B RBM14 RBP7 RC3H1 REEP1 RGS10 RGS16 RILPL1 RNF168 RPH3A RPP14 RPRD1A RRAGA RUNDC3A SAT1 SATB1 SCAMP1 SCHIP1 SCN2A SCN4B SEL1L2 SERPINA5 SFMBT1 SFN SFXN1 SH3GL3 SH3YL1 SHH SIPA1L2 SKIC2 SLBP SLC16A9 SLC17A7 SLC22A23 SLC24A5 SLC25A24 SLC35F6 SLC37A3 SLC45A4 SLC47A1 SLC66A1 SLC7A11 SLC7A5 SLC7A6 SLCO1B3 SLPI SMAD2 SMAD3 SNX1 SORL1 SOS1 SOX9 SPACA3 SPATA13 SPHK2 SPIN4 SPX SRP72 SSPN STIL STON2 STUM SUCLG1 SUMO1 SYNGR3 SYTL2 TAGLN2 TAOK3 TBC1D8 TCAF2 TCF20 TCTN2 TECPR1 TFF2 TGIF1 THBD THOC1 TIMM23B TIMP3 TIPARP TK2 TLR3 TM2D1 TMEM143 TMEM165 TMEM177 TMEM203 TMEM229B TMEM25 TMEM41B TMEM47 TMEM74 TMIGD2 TMSB15A TMTC3 TMTC4 TNFRSF11B TNFRSF21 TNR TOGARAM1 TOM1L2 TOP2B TOPBP1 TP53INP2 TP53TG3 TP53TG3B TP53TG3C TP53TG3E TP53TG3F TPD52 TPP1 TRIL TRIQK TRNT1 TRPC5OS TSPAN13 TSPOAP1 TSPYL5 TTC14 TTF1 TULP4 TVP23C-CDRT4 TXNDC17 TXNIP TXNRD1 TYMS U2AF1L4 UBE2W UNC45B VCAM1 VGLL3 VIM VMA21 VSIR WAPL WDPCP WDR37 WDR45B WDR87 WFS1 WNK2 YLPM1 YOD1 YTHDF1 ZBBX ZBTB33 ZBTB9 ZC3H11B ZC3H12C ZCCHC17 ZDHHC20 ZFAND3 ZFAND6 ZFAT ZFP42 ZFPM2 ZHX1 ZHX2 ZKSCAN1 ZKSCAN4 ZKSCAN7 ZNF326 ZNF362 ZNF395 ZNF586 ZP2

Column: mmc2.xlsx-Table_S5-Unnamed_33
Genes (1402): A1CF A2M AAMP ABCA12 ABCF3 ABCG8 ABHD8 ABI1 ABT1 ACBD5 ACO2 ACOXL ACTN3 ACTR10 ACY3 ACYP2 ADAMTS12 ADGB ADGRA3 ADGRB2 ADGRB3 ADGRF4 ADGRG5 ADGRL2 ADGRV1 ADH1C ADH5 ADH7 ADIRF ADM5 ADORA2B ADRA2B ADRB2 ADSS2 AFAP1L1 AGBL3 AGGF1 AGMAT AHNAK2 AHRR AIF1L AIFM3 AKAIN1 AKAP6 AKR1A1 AKR1C1 AKR1C2 AKR1C3 AKR1C4 ALB ALDH1A1 ALDH7A1 ALDH8A1 ALOX12B ALPL ALS2 AMDHD1 AMER2 AMMECR1 AMN1 AMPH AMZ2 ANAPC11 ANAPC7 ANGPTL4 ANKRD53 ANLN ANPEP ANXA2R ANXA5 ANXA6 AP2A1 AP2B1 AP2M1 AP5Z1 APEH APIP AQP3 ARF5 ARHGAP21 ARHGAP23 ARHGAP26 ARHGAP32 ARHGAP8 ARHGDIB ARHGEF39 ARHGEF7 ARL6IP6 ARLN ARMC1 ARMC5 ARMH1 ARPC1A ARPC3 ARSF ASAH2B ASCL5 ASGR1 ASNS ASS1 ATAD1 ATF3 ATG101 ATG16L1 ATG4A ATG9B ATIC ATP13A2 ATP13A5 ATP1A1 ATP1A3 ATP2A1 ATP2B4 ATP2C1 ATP5F1B ATP5F1C ATP5MC1 ATP5MF ATP5MGL ATP5PF ATP6AP1 ATP6V0A1 ATP6V0B ATP6V1B2 ATP6V1C1 ATP6V1C2 ATP6V1H ATPAF1 ATRNL1 AZIN1 AZU1 BABAM1 BAG1 BARHL1 BBS2 BCAP31 BCAS2 BCKDHB BEND5 BFSP1 BLACAT1 BLTP2 BMP6 BMPER BRAT1 BRD7 BRIX1 BRMS1L BSCL2 BSG BTF3 BTRC BUB1B BUD31 BZW1 C10orf53 C12orf57 C17orf100 C17orf75 C18orf32 C1D C1QBP C1QTNF12 C1QTNF6 C2CD4A C2CD4B C3 C3orf22 C3orf38 C4B C4B_2 C4orf17 C4orf46 C4orf54 C6orf163 C8orf58 CABP1 CABP2 CACNB1 CACNB2 CACNB4 CAD CADM3 CADPS CALCB CAMK1G CAMK2G CAMK4 CAMKK1 CAMKV CAPN8 CAPRIN1 CAPSL CAPZA2 CARD11 CARNS1 CCDC107 CCDC136 CCDC17 CCDC175 CCDC177 CCDC184 CCDC6 CCDC85B CCDC9B CCL27 CCL3L1 CCL3L3 CCL5 CCNDBP1 CCNJL CCNYL1 CCR3 CCT7 CD14 CD163 CD207 CD226 CD244 CD8A CD9 CD93 CD99L2 CDC123 CDC20 CDC40 CDK5 CDKL5 CELA2A CENPA CENPL CEP78 CERCAM CFAP298 CFAP300 CFAP36 CFAP69 CFAP91 CFAP97D1 CFL2 CGB7 CHCHD10 CHCHD5 CHCHD6 CHD1 CHGB CHL1 CHMP2A CHRDL2 CHST9 CIAO2B CIMAP1B CIT CKAP5 CKS1B CLASP1 CLASP2 CLCN4 CLDN11 CLEC2B CLEC2L CLIC3 CLIP2 CLMB CLPTM1 CLSTN3 CLTC CMAS CMTM1 CNDP1 CNIH4 CNOT7 CNTN1 CNTN5 COA3 COL11A1 COL15A1 COL1A1 COL22A1 COL3A1 COL6A3 COL9A3 COMMD6 COP1 COPB2 COPG1 COPS7A COPS9 COQ4 CORT COX14 COX17 COX7A1 COX7B COXFA4L2 CPEB3 CPLANE1 CPLX1 CPLX2 CPNE6 CPXM1 CR1 CRACR2A CRB1 CRIP2 CS CSNK2A1 CST8 CSTF2 CTNNA2 CTPS1 CTR9 CUL1 CUTC CXCL2 CXCL3 CYC1 CYP11A1 CYP2S1 CYP2U1 CYP39A1 CYP4F22 CYP4Z1 CYTL1 CZIB DARS1 DAZ2 DAZ3 DAZ4 DCK DCLK2 DCN DCTN5 DCTN6 DDB1 DDC DDTL DDX1 DDX3X DDX3Y DDX41 DDX42 DECR2 DEF6 DEK DENND1A DENND1B DENND2D DENND4A DGKB DGKG DGKI DHRS7B DIAPH2 DIRAS1 DKK1 DLD DLGAP1 DLGAP3 DLK2 DLX3 DMAP1 DMRTC2 DMXL2 DNAAF2 DNAH17 DNAJA2 DNAJB8 DNAL4 DNER DNM1L DNTT DOC2A DOCK3 DOP1A DPEP3 DPY19L4 DPYD DSG1 DSG2 DTYMK DUOXA1 DUSP12 DYNC1H1 DYNC1I2 DYNC1LI2 E2F5 E2F7 E2F8 E4F1 ECRG4 EDARADD EDIL3 EEF1A1 EEF1B2 EFCAB6 EFR3B EGR2 EIF2S3 EIF3E EIF3I EIF3K EIF4EBP2 EIF4G1 EIF4G3 EIF5 ELMO1 ELOB ELOF1 EMC7 EMP2 ENO3 ENOX1 ENPP2 ENPP7 ENTPD6 EOLA1 EPB41L5 EPHB6 ERGIC3 ERMN ERP29 ERVMER34-1 ETFRF1 ETS2 EVA1A EXOC8 EYA4 EZR F2R FAAP100 FABP7 FAM107B FAM114A1 FAM131B FAM185A FAM187A FAM236A FAM236B FAM24A FAM47A FAM47B FARSB FASN FAT2 FAXC FBXL18 FBXL22 FBXO39 FBXW5 FCGBP FCHO1 FCN1 FCRL3 FDPS FDXACB1 FEZF1 FFAR4 FGF12 FGGY FHL3 FIS1 FKBP2 FLT4 FMC1 FMN1 FMR1 FN3KRP FNDC8 FOCAD FOLR3 FOXI1 FRG1 FRMD3 FTCDNL1 FTHL17 FUNDC1 FUNDC2 FXYD1 FXYD7 FZD7 G3BP2 GABRA1 GABRA3 GABRA4 GABRE GABRG2 GABRQ GAD1 GAL GALK1 GARNL3 GAS1 GAS2L3 GASK1A GATA3 GATA6 GBA1 GBA2 GBF1 GCG GCLM GCNA GEM GET3 GGN GGNBP2 GGT5 GIMAP7 GJB2 GJD3 GLDN GLMN GLOD4 GLTP GLUD1 GLYCTK GMPR2 GNPDA1 GOLGA8F GOLGA8G GOT1 GP1BB GPAT2 GPAT3 GPD1L GPI GPR15LG GPR25 GPR83 GPR88 GPT2 GPX3 GRAP2 GRHPR GRIA4 GRIN1 GRP GSG1L GSK3B GSPT2 GSTK1 GSTM3 GSTT1 GSTT2 GSTT2B GTF2H5 GTF2I GYPE H2AC20 H2BC17 H3-4 H4C12 HADHA HADHB HAMP HAND2 HBD HBE1 HBG2 HBQ1 HDHD5 HECW1 HEMGN HEPN1 HHATL HINT3 HJV HMGCR HMGCS1 HMGN1 HMOX1 HOXA4 HOXD8 HPCAL4 HPGDS HRCT1 HSBP1L1 HSD11B2 HSD17B12 HSD17B3 HSPA5 HSPA9 HSPBP1 HSPE1 HUWE1 IARS1 ICA1 IDH3A IDH3B IFI27 IFI27L2 IFT122 IFT70A IGFBP1 IGFBP2 IGLON5 IL12RB2 IL17F IL17RE IL20RB IL27RA IL3RA IL40 ILK IMMP1L INA INMT INSYN1 INTS2 IPO4 IPO5 IRAG2 IRF3 IRX1 ITGA3 ITIH3 ITM2A ITPKB ITPR1 IZUMO2 IZUMO4 JAKMIP1 JAML JKAMP JSRP1 KANK4 KAZALD1 KCNC3 KCND1 KCNG2 KCNH1 KCNJ3 KCNK15 KCNK4 KCNQ5 KCNT1 KCNV1 KDM1A KDM4C KHDC1L KIAA0408 KIF11 KIF26A KIF7 KIFAP3 KIFBP KLB KLF11 KLF13 KLHL41 KPTN KRABD1 KRT13 KRT25 KRT3 KRT74 KRT76 KRT80 KTI12 LACTB LAG3 LAMP5 LAMTOR1 LAMTOR2 LAMTOR4 LAP3 LCE2B LCORL LEMD1 LENG1 LGALS1 LGALS3 LGI3 LHX1 LHX5 LILRB2 LIN9 LIPC LMBR1 LMBRD1 LNP1 LOC114841035 LOXL3 LPCAT4 LRG1 LRPPRC LRRC37A3 LRRC39 LRRC55 LRRC7 LRRK2 LRRTM4 LRSAM1 LSM10 LSM3 LSR LTAP1 LTF LY6D LY6E LYNX1 LYPLA2 LYRM4 MACROD1 MAGED1 MAMDC2 MAP2K4 MAP3K15 MAP3K21 MAPK10 MARCO MARF1 MATN2 MATN3 MATN4 MCF2L2 MCUR1 MED10 MED4 MEST METTL15 MFN1 MFSD8 MGAT5B MICA MICOS13 MINDY3 MIOS MKLN1 MLF2 MLIP MLPH MMADHC MMP17 MN1 MNDA MOCS2 MORN2 MOS MPP1 MPPED2 MRC1 MRGBP MRPL13 MRPL21 MRPL3 MRPS16 MRPS28 MRPS33 MRPS6 MS4A8 MSI1 MTCL3 MTHFD1 MTHFD1L MTIF3 MTNR1B MTX2 MUC6 MVB12A MYLK2 MYO3B MYOD1 MYOM3 N4BP3 NAA38 NAALADL2 NABP2 NAGS NALCN NAPA NARS1 NBDY NBEA NCALD NCAM2 NCCRP1 NCKAP5L NDST3 NDUFA13 NDUFA6 NDUFA7 NDUFA9 NDUFB1 NDUFB10 NDUFB11 NDUFB5 NDUFB7 NDUFB9 NDUFC1 NDUFS1 NDUFS3 NDUFV2 NDUFV3 NEDD8 NEDD8-MDP1 NEGR1 NEK5 NELL2 NEU1 NF1 NFE2L3 NFIX NFU1 NICOL1 NIPAL3 NKD2 NKG7 NKX1-1 NLE1 NLGN4X NLGN4Y NLRP3 NMBR NME1 NMNAT2 NMU NNT NOP10 NOSIP NPPC NQO1 NREP NRL NRN1 NRSN2 NSF NSMCE1 NSMCE4A NT5C1B NT5C1B-RDH14 NTS NUDCD2 NUDT19 NUDT21 NUP133 NUP93 NUTM2E NXPE3 NXPH2 NXPH4 OGDH OPRK1 ORAI1 OSBPL5 OSR1 OST4 OTOF OTUB2 OVCH1 P2RX3 P2RY12 P3R3URF PA2G4 PABPC1 PACC1 PAK1 PANK4 PANX1 PAQR8 PARPBP PATE2 PATL2 PCDH10 PCDHB13 PCDHB16 PCDHB8 PCNA PCNX2 PCP2 PCP4 PCP4L1 PCSK1 PCSK2 PCSK4 PCTP PDCD2L PDE1A PDE1B PDIA6 PDLIM7 PDYN PEBP4 PEDS1-UBE2V1 PENK PET100 PEX5L PEX6 PFKM PGCKA1 PGD PGF PGGHG PHACTR3 PHB2 PHF24 PHOSPHO2 PHPT1 PI4KA PIF1 PIGH PIH1D1 PIK3C3 PIK3CB PILRA PINX1 PIP4P2 PITPNA PITX2 PJA2 PKD1L2 PLAAT3 PLAAT4 PLBD1 PLEKHH1 PLK3 PLPP6 PLRG1 PLSCR4 PM20D1 PMP2 PMVK PNPLA5 POLE4 POLN POLR2G POLR2I POMGNT1 PON2 PPEF1 PPIP5K1 PPM1E PPP1R14A PPP1R14D PPP1R1A PPP1R1C PPP1R37 PPP1R3A PPP1R7 PPP2CA PPP2R2B PPP2R3C PPP3R2 PPP4R4 PPP5C PPRC1 PRCD PRDM10 PRDM11 PRDX3 PRICKLE3 PRKCE PRKDC PRKRA PRM3 PRMT1 PRMT3 PRODH PROZ PRPS1 PRR18 PRSS23 PSAT1 PSMA2 PSMA3 PSMA5 PSMB2 PSMB3 PSMB7 PSMC3 PSMC6 PSMD2 PSMD6 PSMD7 PTER PTGDR PTGFR PTH2R PTK2B PTMS PTPRCAP PTPRN PTPRO PTPRT PTRHD1 PUDP PUS7 PVALB PWWP3A PXDN PYDC1 PYM1 PYROXD2 PYY R3HDM2 RAB11FIP1 RAB2A RABAC1 RAD51AP1 RAN RAPGEF4 RAPGEFL1 RASGRF1 RASGRF2 RASSF3 RB1CC1 RBM3 RBP2 RBX1 REG1A RELB RELL1 REN REPS2 RGS17 RHBDF1 RHBDL1 RHCG RIDA RILP RIMS1 RIMS2 RLIM RMDN2 RNF10 RNF141 RNF157 RNF181 RNF20 RNF41 ROCK2 ROMO1 RPA4 RPH3A RPL11 RPL17-C18orf32 RPL23 RPL23A RPL36 RPL36AL RPL39L RPS19BP1 RPS3A RPS4Y1 RPS6KC1 RPS8 RPUSD1 RRM2 RSAD2 RSL24D1 RSPH14 RSPO2 RSPO3 RTF2 RTKN2 RTL8A RUMY1 RUMY3 RYR2 S100A13 S100A8 SAE1 SAMD13 SAMD3 SAMD8 SAMM50 SASS6 SATB2 SCARB2 SCFD1 SCG2 SCG3 SCN11A SCN1B SCN8A SCPEP1 SCRG1 SCRT1 SDF2L1 SDHA SDHAF2 SDHB SEC11C SEC14L5 SEC24C SEC61G SEL1L2 SELENOK SELENOS SEM1 SEPTIN12 SERGEF SERPINF1 SESN1 SESN3 SETD1A SF3B3 SF3B6 SFN SFT2D1 SGIP1 SGO2 SGPP1 SHISA2 SHISA4 SHLD1 SIN3A SIPA1L1 SKA2 SKA3 SKIC3 SLC10A4 SLC15A1 SLC16A1 SLC18A2 SLC18B1 SLC19A2 SLC20A2 SLC22A12 SLC24A2 SLC24A4 SLC25A11 SLC25A24 SLC25A26 SLC25A33 SLC25A46 SLC26A4 SLC29A4 SLC2A6 SLC30A10 SLC30A9 SLC35B2 SLC35D1 SLC3A2 SLC44A2 SLC44A3 SLC44A5 SLC49A3 SLC4A10 SLC4A3 SLC4A8 SLC6A15 SLC6A17 SLC6A18 SLC6A7 SLC8A1 SLC9A5 SLCO1C1 SLITRK1 SLX4 SMARCE1 SMC2 SMDT1 SMIM26 SMIM30 SMIM32 SMKR1 SMN1 SMN2 SMPDL3B SMS SMTNL1 SMYD1 SMYD2 SNAP91 SNED1 SNRPB SNRPD3 SNRPG SNTG1 SNX14 SNX18 SOAT1 SOX17 SOX7 SOX8 SPAG11B SPATA31D1 SPATA6L SPC24 SPCS1 SPEF1 SPEF2 SPINDOC SPMIP4 SPMIP6 SPOCK3 SPRTN SPX SRI SRM SRP68 SRPRB SRPX SRRM5 SRY SSBP1 SSR4 STAG3 STAT3 STAU2 STK10 STK26 STN1 STON2 STX1B STX8 STXBP5 STXBP5L SUCLA2 SUPT16H SV2C SWSAP1 SYCE1 SYCP2 SYCP2L SYN3 SYNC SYNJ1 TACSTD2 TADA1 TAOK1 TAS2R30 TAS2R8 TATDN1 TATDN3 TBR1 TCEA2 TCEA3 TCEAL8 TCERG1 TCL1B TCP1 TEKT4 TERF2 TEX13A TF TFEC TGIF2 TGIF2LY TGM6 THEM4 THNSL1 THRSP TIPIN TKT TLCD1 TLN2 TLX2 TM9SF4 TMCC2 TMEM14B TMEM163 TMEM167A TMEM191C TMEM216 TMEM217 TMEM229B TMEM230 TMEM238 TMEM258 TMEM268 TMEM38B TMEM39B TMEM45A TMEM45B TMEM51 TMEM59 TMOD1 TMOD4 TMPRSS11D TNFRSF11B TOP2A TP53INP2 TP53TG5 TPGS1 TPO TPSB2 TRAF4 TRAPPC1 TRAPPC2L TRAPPC6B TRARG1 TRHDE TRIM47 TRIM51 TRIM71 TRPM5 TRPV6 TRUB1 TSPAN10 TSPOAP1 TSSK1B TSTD1 TTC23L TTC36 TTR TTYH2 TUBG2 TUBGCP6 TULP1 TWIST1 TXN TXNRD1 TYRP1 TYW3 UBA1 UBAP1L UBE2M UBE2V1 UBE2W UBE3D UBL5 UBL7 UBLCP1 UCP1 UFSP1 UFSP2 UGT2B28 UIMC1 ULBP1 ULBP3 UNC13A UNC45B UNC5CL UNC80 UPK3A UPP2 UQCR10 UQCRC1 UQCRC2 UROS USP37 USP51 USP54 USP7 USP9Y UTF1 UTP18 UTP4 VDAC1 VEGFC VEZT VPS28 VPS36 VPS41 VPS51 VSX1 VWA5B2 VWF VXN WASHC1 WDHD1 WDR12 WDR25 WDR38 WDR53 WDR7 WDR72 WDR83 WDR83OS WFIKKN2 WNT6 WRAP73 XIRP2 XRCC5 XRCC6 YKT6 YPEL4 ZBTB44 ZBTB49 ZC3H3 ZCCHC4 ZDHHC4 ZFAND6 ZFP2 ZFP57 ZFPM1 ZNF100 ZNF140 ZNF287 ZNF296 ZNF354C ZNF385C ZNF404 ZNF41 ZNF416 ZNF468 ZNF490 ZNF503 ZNF525 ZNF555 ZNF607 ZNF624 ZNF653 ZNF654 ZNF655 ZNF664 ZNF765 ZNF837 ZPBP

Column: mmc2.xlsx-Table_S5-Unnamed_36
Genes (1378): ABO ABTB1 ACACB ACER3 ACOX3 ACSBG1 ACSS3 ACTA2 ACTG1 ACTL10 ADAM15 ADAMTS1 ADAMTS12 ADAMTS14 ADAMTS6 ADCYAP1 ADCYAP1R1 ADGRE3 ADGRF4 ADGRG1 ADH4 ADIPOQ ADIRF ADISSP ADRA2C ADRB2 AGBL3 AGTRAP AIF1L AIG1 AIPL1 AK3 AK4 AKAIN1 AKIP1 AKT1S1 ALDH1B1 ALKBH7 ALOX12 AMBRA1 AMER3 ANAPC16 ANAPC2 ANGPTL1 ANGPTL3 ANKEF1 ANKMY2 ANKRD16 ANKRD30A ANKRD37 ANKS4B ANO3 ANP32B ANXA3 AP5B1 APOBEC3C APOLD1 APOM APOOL APTX AQP4 ARF6 ARG1 ARHGEF10 ARHGEF10L ARHGEF17 ARHGEF25 ARHGEF37 ARL6IP6 ARMC10 ARSA ARSD ASAH2 ASAH2B ASB14 ASIC2 ASMT ASPHD1 ATF5 ATG2A ATP10A ATP5PB ATP5PF ATXN3 AXIN2 AZU1 B2M B3GAT2 B3GNT5 B4GALNT3 B4GALT1 BAIAP2L1 BANP BCL11B BCL3 BCOR BDKRB1 BDKRB2 BDNF BEX4 BEX5 BICDL2 BLACAT1 BLNK BLOC1S4 BLVRA BOC BORCS7 BPIFB2 BRD7 BRICD5 BSND BTBD17 BTN2A2 BTNL9 BZW1 C12orf42 C16orf46 C16orf89 C18orf32 C1GALT1C1L C1QC C1QTNF9 C1orf174 C1orf74 C1orf94 C20orf96 C2CD4C C2orf69 C2orf80 C3orf49 C4orf17 C5orf58 C6orf52 C8orf88 CACHD1 CALB1 CALU CAMK2D CAPN12 CAPS CAPZA1 CARD11 CARMIL3 CARNMT1 CARTPT CASP14 CASP2 CASP7 CAV2 CBARP CBLIF CBLN2 CBR4 CCDC152 CCDC180 CCDC197 CCDC198 CCDC28A CCDC42 CCDC97 CCL19 CCL5 CCND3 CCNQ CCZ1 CD24 CD27 CD276 CD28 CD5L CD9 CD96 CDC42EP4 CDHR3 CDIN1 CDKN1C CDO1 CDRT15 CEBPD CELSR1 CEMIP2 CENPH CEP152 CEP250 CEP55 CFAP100 CFAP157 CFAP184 CFAP263 CFAP300 CFAP70 CFAP73 CFL2 CGAS CGNL1 CHCHD6 CHCHD7 CHD1 CHD1L CHGB CHI3L2 CHID1 CHMP2B CHRNB1 CHRNE CHST14 CHST5 CHST8 CHURC1 CILP CIMAP1B CISD1 CISD2 CLASRP CLCN5 CLDN5 CLEC11A CLIC6 CLNK CLSTN2 CMSS1 CMTM3 CMTM4 CMYA5 CNIH2 CNIH3 CNN2 CNN3 CNR1 CNTNAP5 COG4 COL4A6 COL5A2 COL6A1 COL6A6 COMMD5 COMMD6 COMT COX15 COX4I2 CPNE6 CPNE7 CPPED1 CPSF2 CPT1B CPXM2 CR2 CREG2 CSPP1 CSRNP1 CST5 CST9 CTBP2 CTNNA1 CTPS1 CTSS CTXN1 CWC15 CWC27 CWF19L2 CXCL2 CXCL8 CXCL9 CXCR4 CXXC5 CXorf38 CYB561A3 CYP1A2 CYP24A1 CYP2A7 CYP2B6 CYP2F1 CYP3A4 CYP3A5 CYP4F2 CYP4Z1 DACH2 DAGLA DARS1 DBI DCAF12L1 DCAF4 DCAKD DCBLD1 DCDC1 DCK DCPS DDIT4 DDRGK1 DDX3X DDX54 DEFA6 DEFB119 DEFB121 DERL3 DESI2 DGAT1 DGKK DHFR2 DIABLO DIPK1C DISP2 DLX4 DNAAF4 DNAJC10 DNAJC7 DNAL1 DNMT3L DOC2A DOK3 DOK6 DPY19L3 DQX1 DSTN DTX1 DTYMK DUOXA1 DUOXA2 DUSP15 DUSP18 DUSP4 DUSP6 EBI3 EBNA1BP2 EBP ECHDC1 ECRG4 ECSCR ECT2 EDC3 EEF1AKMT1 EEF1D EFCAB10 EFHC2 EFNB2 EHF EID2B EIF2AK2 EIF2S3B EIF4E2 EIF4EBP3 ELAPOR1 ELAVL2 ELOB EMC7 EMP2 ENHO ENKD1 ENPP7 ENTPD7 EPHA5 EPN1 ERICH1 ERICH3 ERMN ESCO2 ESRRB ETF1 ETFDH ETFRF1 ETNPPL ETS1 EXD3 EXOC5 EXOC8 F11 F2R FAAP100 FAAP24 FABP7 FAHD1 FAM107B FAM110B FAM120AOS FAM120C FAM133B FAM161B FAM171B FAM220A FAM222A FAM89A FANCB FANCF FANCI FANCM FAP FBXO2 FBXO5 FCAR FCMR FCN2 FCRL2 FCSK FDXACB1 FGD2 FGF13 FGF4 FGFBP3 FH FHL5 FIGN FIMP1 FKBP1A FKBP7 FLCN FMNL2 FOXB1 FOXC1 FOXP3 FPGT FRK FTHL17 FUNDC2 FXN FXR2 FXYD1 FYCO1 G3BP1 GABRA4 GAD1 GAL3ST3 GALM GALNT14 GALNT15 GALNT16 GALNT8 GAS2L1 GAST GATA3 GBP1 GBP5 GCA GCC2 GCNA GCNT2 GDA GID4 GLDN GLE1 GLMP GLOD5 GLRX2 GLT1D1 GLTP GLUD1 GNA13 GNB4 GNG2 GNL2 GNPNAT1 GOLT1B GPAM GPD2 GPR173 GPR180 GPR35 GPR39 GRIA1 GRID1 GRIN2B GRK5 GSDME GSKIP GSPT1 GSTA5 GSTZ1 GTF2E1 GTF2I GTPBP3 GTPBP4 GTSF1L GUCA1C H1-1 H2AJ H2AZ1 H3-3B HACD1 HAS3 HAUS6 HAUS7 HBA1 HBA2 HBB HBD HBE1 HBG2 HEPH HIBADH HIGD1A HILPDA HINT1 HIPK2 HIVEP1 HJV HLA-A HLA-B HLA-DQB1 HLA-DRA HLA-E HLA-F HLA-G HMGCLL1 HNF4G HOGA1 HOPX HPF1 HPR HPS4 HSD11B1L HSF1 HSPE1-MOB4 HYCC1 HYI IBA57 ICE2 ID4 IDI2 IFI27 IFIT3 IFITM10 IFNA10 IFRD1 IGFBP3 IGFBP5 IGFLR1 IKZF3 IL18R1 IL2 IL21R IL24 IL31RA IL40 IMMP1L IMMP2L INO80E INPPL1 INSL3 INTS11 IPO8 IQSEC2 IRAG1 IRAK1 IRGQ ISY1 ITGA6 ITGB2 ITGB8 ITGBL1 ITPKB ITPRIP IYD JAZF1 KANK1 KATNBL1 KATNIP KCNE3 KCNG1 KCNJ10 KCNJ16 KCNMB1 KCNRG KCTD12 KCTD19 KDELR2 KEL KIF13B KIF2B KIR2DS4 KIT KLC2 KLHDC7B KLHL5 KLK15 KLK8 KLK9 KNL1 KRI1 KRT25 KRTAP17-1 KRTAP4-4 KRTAP9-8 KY LAMTOR1 LAMTOR4 LAPTM4B LARGE2 LARP4B LCN1 LDLRAD2 LEAP2 LEF1 LEMD1 LENG1 LENG8 LENG9 LFNG LGALS12 LGR6 LHX2 LHX4 LIG3 LIMA1 LIPH LMAN1L LMLN LMO2 LMOD3 LONRF3 LOXL4 LPAR5 LPIN1 LRATD2 LRFN1 LRRC39 LRRC3B LRRC74A LRRC75A LRRC75B LRRK2 LRTM1 LSMEM1 LY6G6C LYPLA2 LYRM9 LYSMD1 MAD2L2 MAFF MAGEA3 MAGEB16 MAGEB4 MAGEC2 MAGEH1 MAJIN MAMDC2 MAP2K7 MAP3K6 MAP3K7CL MARCHF1 MARCKS MARVELD1 MARVELD3 MATCAP1 MATN3 MCRIP1 MCUB MDP1 MEAF6 MED18 MED25 MEFV MEIOC MEIS3 METAP1D METRN METRNL METTL16 METTL5 MGP MGST1 MICB MICOS10 MICOS13 MID1IP1 MIPOL1 MIS12 MIS18BP1 MIX23 MKKS MKX MMADHC MMD MMP17 MOB2 MORN2 MOV10 MOV10L1 MRPL15 MRPL23 MRPL44 MRPS10 MRPS18C MRPS28 MRPS33 MS4A6A MSI2 MSTO1 MSX1 MT1M MT1X MTFP1 MTHFS MUC13 MUC6 MUTYH MXI1 MYADM MYBPC1 MYBPHL MYL12B MYLK2 MYLK3 MYO10 MYO1B MYO5C MYOT NAA20 NAB1 NABP1 NACC2 NBDY NCAPG NCBP2AS2 NDFIP2 NDOR1 NDUFA5 NDUFA8 NDUFAB1 NDUFAF8 NDUFB3 NDUFB5 NDUFB6 NEDD1 NEK7 NELFA NET1 NEUROD1 NFATC3 NFATC4 NFIA NFIL3 NFKBIB NHLH2 NHSL1 NICN1 NIF3L1 NKAIN4 NKAPL NMI NOLC1 NPAS4 NPDC1 NR2E1 NR4A2 NRBF2 NRIP3 NRROS NT5C1A NTNG2 NUDCD1 NUDT12 NUDT16L1 NUDT17 NUDT22 NUDT5 NUDT9 NUP188 NUP43 NUP50 NUTM1 NUTM2B NUTM2F NXF3 NXPE3 OAF ODAD2 OGFOD3 OLR1 OPALIN OR2H1 OR51M1 OR52A1 OR7A10 ORMDL1 OSBPL7 OSM OST4 OVCH1 P2RX2 P2RY6 P4HA1 PALM2AKAP2 PAM PANX2 PAQR7 PARG PARL PARP11 PATE2 PATL2 PAX3 PAX7 PBX4 PBXIP1 PCDH17 PCDH20 PCDH8 PCED1B PCP2 PCP4 PDCD6 PDCL PDE10A PDE6B PDHB PDIA3 PDRG1 PDXP PDZD7 PEBP4 PECAM1 PENK PET117 PGLS PGM2L1 PGM3 PGPEP1 PGR PHACTR2 PHACTR3 PHF1 PHF19 PHF7 PHGR1 PHLDA3 PHPT1 PID1 PIGH PITPNM1 PKD1L2 PKHD1L1 PKIA PLA2G12B PLA2G15 PLA2G2C PLA2G5 PLAAT3 PLAAT4 PLAAT5 PLCD4 PLSCR4 PM20D1 PMP2 PNCK PNMA6F PNO1 PNPLA7 POC1A POC5 PODNL1 POLA2 POLR1G POLR3F POLR3G POLR3GL PON2 POU3F2 POU3F4 PPARA PPDPFL PPID PPM1E PPP1CB PPP1R1A PPP1R1C PPP1R3A PPP3R2 PPP6R2 PRAMEF12 PRCP PRDX1 PRDX2 PRDX3 PRDX4 PRELID3B PRELP PRKD3 PRKG1 PRM1 PROCA1 PROK1 PROKR2 PROM2 PRPF18 PRPS1 PRR12 PRR13 PRR16 PRR30 PSAT1 PSG11 PSMA6 PSMD9 PSPH PSTPIP2 PTCHD1 PTDSS2 PTER PTGER3 PTGES PTGES3 PTGES3L PTGFRN PTP4A2 PTPN21 PTPRN2 PTPRU PTRH1 PUSL1 PWWP3B PYCARD PYROXD2 QNG1 QPCT R3HCC1L RAB18 RAB31 RAB34 RAB3C RAD18 RAD54L RAD9B RAE1 RAET1L RAI2 RALGPS2 RAMP1 RAN RAP2B RAPGEF3 RARA RASGRF2 RASSF3 RASSF5 RBM14 RBM4B RBMS3 RCN2 RDH10 REEP4 REG1A REG1B REG4 RFLNB RFPL1 RFX4 RGS12 RGS13 RGS22 RGS7 RHD RHOB RHOBTB3 RHOF RHOQ RHOV RILPL2 RIMKLB RIPOR2 RIPOR3 RNASE6 RNASEH1 RNF141 RNF181 RNF182 RNF43 ROMO1 ROPN1 ROPN1B RP9 RPAIN RPL11 RPL15 RPL17-C18orf32 RPL23 RPL23A RPL36 RPS27L RPS3A RPS8 RPTOR RPUSD4 RRS1 RSBN1L RSPH14 RSPO3 RTBDN RTF1 RTL6 RTN4RL1 RXRA S100A13 S100A16 S100A8 S1PR3 SACK1F SAMD13 SAMD4A SAMD9 SAMSN1 SARDH SASH1 SAXO5 SBSN SCAND1 SCGB2B2 SCGN SCIN SCML2 SCN3B SCN7A SCOC SCRG1 SDF2L1 SEC14L3 SEL1L2 SELENOS SEPHS1 SEPTIN12 SERF2 SERPINF1 SERPINI1 SERTAD1 SFMBT1 SFR1 SFT2D1 SFT2D2 SH3RF2 SHBG SHD SHISA6 SIL1 SIRPD SLA2 SLAMF1 SLAMF7 SLC12A3 SLC16A11 SLC1A1 SLC22A16 SLC24A3 SLC24A5 SLC25A18 SLC25A2 SLC25A30 SLC26A7 SLC30A1 SLC30A3 SLC30A6 SLC33A1 SLC35D4 SLC35F4 SLC35F5 SLC35F6 SLC39A10 SLC39A8 SLC44A4 SLC45A1 SLC4A11 SLC5A3 SLC5A4 SLC60A2 SLC61A1 SLC7A1 SLC7A2 SLC7A3 SLC7A6 SLC7A6OS SLC9D1 SLFN13 SLIT1 SLITRK5 SLITRK6 SLN SMARCD2 SMC6 SMIM14 SMIM15 SMIM22 SMIM29 SMIM30 SMLR1 SMR3A SMTNL1 SNCB SNED1 SNRPE SNX25 SNX3 SOCS6 SORCS2 SOWAHA SOX2 SOX8 SP1 SP8 SPATA12 SPATA13 SPATA24 SPATC1 SPATS2L SPEF2 SPHKAP SPN SPNS3 SPOCK3 SPRY3 SPRYD3 SPSB4 SPX SRARP SRGAP1 SRGAP2B SRGAP2C SSH2 SST ST20-MTHFS ST3GAL1 ST8SIA5 STAC3 STAMBPL1 STARD8 STAT4 STK38 STMP1 STON2 STRIT1 STX11 STX19 STX4 STYX SUB1 SUCLG2 SULF2 SULT1A2 SYCE1 SYCE3 SYCP3 SYN2 SYNGAP1 SYNPO2L SYNPR SYS1 SYT3 SYT7 SYTL5 TAAR8 TACR3 TAF1 TAF13 TAF2 TAF6L TAF7 TAF8 TAFA1 TANGO2 TAS2R30 TAS2R8 TASL TATDN3 TAX1BP3 TBXA2R TCEAL7 TCTN2 TDRD9 TECTA TEKT1 TELO2 TESC TEX44 TEX51 TEX53 TFF1 TGFB2 TGIF2LY THAP5 TIGD7 TIGIT TIMD4 TIMM17A TIMM44 TIMM9 TIMP2 TINAGL1 TKTL2 TLCD1 TLCD3B TLE6 TM2D2 TM7SF2 TMBIM4 TMCC3 TMCO2 TMED5 TMED6 TMEFF2 TMEM107 TMEM11 TMEM125 TMEM126A TMEM14B TMEM150C TMEM156 TMEM161A TMEM18 TMEM182 TMEM185B TMEM201 TMEM213 TMEM225 TMEM225B TMEM229B TMEM230 TMEM234 TMEM37 TMEM45B TMEM53 TMEM74 TMEM79 TMEM8B TMF1 TMT1A TMTC1 TMX4 TNFRSF19 TNFRSF1B TNFSF13B TNFSF14 TNFSF9 TNIP3 TNNI2 TNNI3K TNS3 TOMM22 TOR4A TP53I3 TP53INP2 TPM4 TPPP2 TPRN TPST2 TRABD2B TRAF3IP3 TRAPPC14 TRAPPC2L TRARG1 TRIB1 TRIM31 TRIM36 TRIM39 TRIM41 TRIM42 TRIM47 TRIM8 TRMT44 TRPC7 TSNARE1 TSNAX TSPAN18 TSPAN4 TSR3 TSSC4 TSSK2 TSSK3 TSTD1 TTC19 TTC32 TTC33 TTLL10 TTLL9 TTR TUBA3C TUBB1 TUNAR TXNDC2 TXNDC9 TYW2 UBE2G2 UBE2J2 UBE2T UCMA UFSP2 UGT2B15 UGT3A1 UHMK1 UMAD1 UNG UNK UPP2 UQCC3 VCX2 VEGFA VIM VPS16 VPS35 VPS37A VPS37C VPS37D VSIR WDR55 WDR5B WDR81 WDR86 WDR93 WFIKKN2 WFS1 WIPF3 WNT5A XAGE1A XAGE1B XKR8 XRCC2 XTBD1 YIPF2 YJU2B YWHAZ ZBTB20 ZBTB7B ZC3H18 ZCRB1 ZDBF2 ZDHHC14 ZDHHC4 ZFAND3 ZFAND6 ZFAT ZFP30 ZFP57 ZFR2 ZIC2 ZIC4 ZKSCAN4 ZKSCAN5 ZKSCAN7 ZMYND10 ZNF18 ZNF205 ZNF222 ZNF225 ZNF232 ZNF320 ZNF34 ZNF366 ZNF414 ZNF423 ZNF431 ZNF444 ZNF483 ZNF510 ZNF528 ZNF546 ZNF548 ZNF552 ZNF564 ZNF570 ZNF605 ZNF611 ZNF616 ZNF622 ZNF630 ZNF652 ZNF664 ZNF668 ZNF674 ZNF678 ZNF689 ZNF692 ZNF701 ZNF727 ZNF736 ZNF747 ZNF765 ZNF777 ZNF799 ZNF80 ZNF853 ZNF91 ZSWIM9
